Paper: PMC4062425
Source: Rummagene, which extracts columns of genes from supplementary tables. Genes are given as human symbols even where the study used another organism, and not in the table's order.

Column: pone.0099132.s004.doc-0-Targets
Caption: >2 or <0.5; T<0.01, p value<0.05, q value<0.05. As showing in Table S3 and **Table S4**  Tumor suppressor miRNAs downregulated in Muc2 −/− mouse colonic epithelial cells profiled by miRNA array. (DOC)  Click here for additional data file
Genes (21): CD44 CXCR4 EZH2 FOXC1 IGF2 BCL2 IGF1R PRDX3 MYB VCP MCL1 CCND1 PPP1R10 ARL2 SP1 PDK1 SIRT1 HOXB7 UHRF1 TWIST2 KRAS

Column: pone.0099132.pdf-2-Unnamed_1
Genes (7): BCL11A PHF1 VIM RUNX1T1 CD1B MXD4 PDLIM1

Column: pone.0099132.pdf-2-Unnamed_2
Genes (9): CD53 PCBP2 VASN STC1 ARPC5 HIC2 HEMGN ZFYVE9 KDM2B

Column: pone.0099132.pdf-2-Unnamed_3
Genes (14): ZHX2 PFN2 SEH1L MYBBP1A CCT3 NKIRAS2 SUMO1 PPARGC1A EIF4EBP1 TRPS1 RAD23B VEGFB PURB LRRC4

Column: pone.0099132.pdf-2-Unnamed_4
Genes (6): WHR1 CIMAP2 EIF4B MBNL1 NPM3 SMARCD1
